Paper: PMC10293624
Gene lists read by software from the paper's tables and supplementary files (Rummagene). Names were converted to human gene symbols, whatever the organism studied; row order is not kept.

Column: Table1.DOC-0-Gene_symbol
Caption: Click here for additional data file
Genes (292): ABAT, ABCG2, ACAA1, ACAA2, ACADS, ACADSB, ACTL6A, ADGRG7, ADH1A, ADH1C, ADRB2, ALDH6A1, ANG, ARRDC4, ASPG, ASPM, ATAD2, AURKA, BARD1, BDH1, BIRC5, BLM, BORA, BUB1B, C1QA, C1R, C1S, CA2, CCDC34, CCL19, CCL21, CCL5, CCNA2, CCNB1, CCNE2, CCT6A, CD14, CD163, CD69, CD8A, CDA, CDC20, CDC25B, CDC7, CDCA3, CDCA5, CDCA7, CDHR2, CDK1, CDK4, CDKN3, CENPE, CENPF, CENPM, CENPW, CEP55, CES2, CFH, CFHR3, CIDEB, CKS1B, CKS2, CLRN3, COL4A1, CPT2, CSF1R, CTBS, CTH, CTSO, CXCL12, CYP3A4, CYP3A5, CYP4F12, CYTIP, DAO, DBF4, DCN, DDX39A, DEPDC1, DHRS1, DLGAP5, DNASE1L3, DNMT1, DPT, DSN1, DTL, DUSP1, ECT2, EPB41L4B, EPHX2, ETFDH, EVI2B, EXPH5, EZH2, FABP1, FANCG, FANCI, FAS, FBLN5, FEN1, FIRRM, FLAD1, FLVCR1, FMO4, FOXM1, FOXO1, FOXQ1, FYN, GABARAPL1, GBA3, GIMAP4, GINS1, GNE, GPSM2, GPT, GRAMD1C, GREM2, GSTZ1, H2AZ1, HBB, HCLS1, HELLS, HGD, HHIP, HJURP, HMGCL, HMGCS2, HMMR, HMOX1, HPGD, HS6ST2, HSD17B2, IFIT1, IGF1, IGF2BP3, IL10RA, IL2RB, IL7R, IMPDH2, ITGB3BP, ITLN1, JCHAIN, KBTBD11, KIF11, KIF15, KIF23, KIF2C, KIF4A, KLRB1, KNG1, KNTC1, KPNA2, LAPTM4B, LBR, LCN2, LDHD, LILRB5, LMNB1, LSM2, MAD2L1, MAN1C1, MCM2, MCM3, MCM6, MCM7, MELK, MFAP4, MICB, MIS18A, MKI67, MMP12, MND1, MOGAT2, MPEG1, MS4A7, MSH2, MSTO1, MT1E, MT1F, MT1G, MT1H, MT1M, MT1X, MT2A, NAAA, NAT1, NAT2, NCAPD2, NDC80, NDRG2, NEK2, NME1, NOSTRIN, NPM1, NR3C2, NTAQ1, NTN4, NUF2, NUP155, NUSAP1, OIP5, OSBPL3, OTUD6B, PAFAH1B3, PAPSS2, PBK, PBLD, PCK1, PCLAF, PCNA, PDE2A, PDK4, PEA15, PLA2G2A, PLAAT4, PLAC8, PLP2, PLPP3, PLSCR4, PODXL, POLA1, PON3, PPP1R3B, PRC1, PRIM1, PRKAR2B, PRMT3, PRR11, PRTFDC1, PSPH, PSRC1, PTTG1, PXMP2, RAB26, RACGAP1, RCAN1, RETREG1, RFC4, RNASEH2A, RNF125, RPL39L, RRM2, RRP15, RSPO3, RUNDC3B, S100P, SACK1D, SERPING1, SGK1, SLC1A1, SLC25A20, SLC41A2, SLC46A3, SMAD7, SMC2, SMC4, SNRPB, SNRPD2, SOCS2, SPAG5, SPC25, SPIN4, SQLE, SRPX, STIL, STMN1, SUCLG2, SULT1A2, TACC3, TARBP1, TIPIN, TK1, TLCD4, TOP2A, TPX2, TRIP13, TROAP, TTK, TTR, UBAP2L, UBE2C, UBE2S, UBE2T, UGP2, UHRF1, VIPR1, VRK1, VSIG4, XDH, ZG16, ZWILCH, ZWINT

Column: fphar-14-1201401.pdf-1-Gene_symbol
Genes (21): ASPM, BUB1, BUB1B, CCNA2, CCNB1, CCNB2, CCNF, CDC20, CDK1, CDK2, CENPE, CENPF, CKS2, KIF11, KIF23, MAD1L1, MAD2L1, MKI67, NUSAP1, PKMYT1, TOP2A

Column: fphar-14-1201401.pdf-2-Gene_symbol
Genes (9): DLGAP5, FOXM1, GTSE1, HMMR, KIF20A, MELK, NDC80, SPC25, ZWINT

Column: fphar-14-1201401.pdf-4-Key_TFs
Genes (8): BRCA1, E2F1, E2F3, IRF1, MYC, PTTG1, TP53, YBX1
